Paper: PMC12259470
Source: Rummagene, which extracts columns of genes from supplementary tables. Genes are given as human symbols even where the study used another organism, and not in the table's order.

Column: 44161_2025_669_MOESM3_ESM.xlsx-Supplementary_Table_1-Supplementary_Table_1_Differentially_expressed_genes_in_snRNA-sequencing_data_in_adult_human_heart_versus_SF-hCOs_in_Cardiomyocytes_1
Genes (1809): CLIC5 ZNF728 CADPS2 KMT2C PDE4D ZNF280D SLIT2 SLC25A20 TPK1 HOOK2 HECW2 SLC4A3 RASGRP3 ASPH ZZEF1 PICALM AKT3 PRKAR1A ESRRB PDP1 FAF1 PMP22 GOLGA8B GNG7 VPS13D CHCHD6 ANK3 FOXP2 SFRP1 PUM1 IP6K2 GYS1 ME1 EPB41L4B GOT2 SUCLG1 EFNA5 TESC SYTL3 NOL3 B4GALNT3 NFIX GLRX PRMT3 SLC9D1 USP13 CRIM1 SLC1A4 MBNL2 LUC7L3 BTBD3 EPHA4 SH3GL3 PDK4 TPST2 SCMH1 LNPK PGM1 DAPK2 CHSY3 PRRG1 SLC2A11 NPNT FGF10 VAT1L ABLIM1 ZNF69 CCDC144A KBTBD12 LAMA2 SH3PXD2A PPP2R5C MAPK8 AEBP2 NAALADL2 TRPM7 KIAA0319L DENND5A SSBP2 RSRP1 SLC9C1 DLEU7 DENND1B EPB41 ECPAS FUS SV2C TANGO2 TMEM38A RASAL2 ESYT2 CASK RIC3 ERBIN MSRB3 HADH VLDLR PANK1 SCFD2 SORCS1 THRB KLHL36 RAB11FIP1 MDK TPM4 ACTG1 ANKRD10 AFF3 ADCY6 SPATA13 TBX5 LMO7 SLC2A4 ITGA9 GBE1 PLOD2 SLC2A12 NDUFB4 GXYLT2 NCEH1 RHOT1 BMPR1B DOCK3 MAPK4 RCAN2 NSD3 UACA HS3ST3A1 PCDH9 CACNA2D1 CTBP2 USP9Y CORIN TGFB2 MGAT4C NREP KCNQ3 PLA2G4C MAOB CRYM PPM1K FKBP5 DHRSX AAK1 TNNT1 NTN1 PAN3 SMG1 UBE2G1 NXPE3 CDK14 KHDRBS3 VASH1 DYNC1I1 ERC1 TRA2A ELF1 MBNL1 POU6F2 CATSPERT MARK3 SCML1 TET2 DDX5 TMEM131L MB SCGB2B2 ADRB1 VSTM2L BAMBI S100A1 HADHA NINL DES ANXA4 PPA2 XKR6 BCKDHB COXFA4 PKM LSAMP TECRL SLC46A3 BSG ARID2 CD36 ALDH1L1 SGCE TRPC3 TMEM163 RFX3 PRTG STOX2 JPH1 TNIK CHD2 FSIP2 CKMT2 CIAO2A CHP1 SYNPO SH3RF3 ANKS1A STARD7 HEPH RAD51B SCAI RBPMS GNAQ NIPBL FILIP1 MRPL15 SCUBE3 FLRT2 NDUFB8 IL7 HMGN1 ATP2B4 MGMT CDK5RAP2 PARP8 PHLDB2 NMRK2 PTPRS COL4A2 CFAP61 JAG1 COX7B SMAD3 HMBOX1 DDR2 RBBP4 ADAMTS3 CNOT2 ATP5MC3 DOP1B RAPGEF1 RAB20 COX6A2 PPP1R12A DLC1 ADCY5 PPM1H FRMPD4 ZNF704 LGR4 TTC27 MRAP2 NT5DC1 LRMDA DSP WDR37 ACADVL CHN1 ZFP36L1 RGS3 SRGAP3 ALPK3 FZD6 DOCK5 ADGRL3 UBE2B CLYBL ABCB4 KLF9 EPHX2 BICC1 SLC6A6 ELF2 CCDC93 HSPB7 XYLT1 ZNF438 ECHDC2 MYPN MYBPC3 CALM1 ST6GALNAC3 GABRB1 ANK1 NAV3 AK4 SLC25A12 PLXNA4 MYOF ASB14 NEDD9 COL19A1 PDS5B FAM13C ZNF385B COL23A1 NAV2 IRS2 ZNF189 PRKG1 CDK18 SYCP3 CDKAL1 PHC2 RICTOR FGF12 RBMS3 RTN4 NALCN CAST GRXCR2 SLIT3 STAG1 RRAD KCNJ2 ZC3H8 UBE2D1 TMEM14B ANKRD1 NHLRC2 KCNMB2 CEP192 TMEM67 ELAPOR2 BABAM2 RBMS1 RNF180 DACH1 ZNF608 IDH2 RNF10 ANO4 KIAA0232 JAM3 PDE8A MICAL3 KMT2E NHSL1 SH3D19 TAOK3 EXOG MYOM2 ARID5B UBE2E3 SOX6 CALD1 PCDH7 IMMP2L NOVA1 CPT1B CSNK1G3 CHPT1 DCP1B ADAMTS19 AFG3L2 MATN2 MB21D2 EYA1 LMO4 LDB3 MAML3 PER3 FXYD6 ACSL1 SPTB MYOT FRMD3 MCC AKAP6 RNF168 CNTNAP3 FNDC3A RNPC3 HDAC9 NRP2 COL14A1 OPCML UBAC1 GLIS3 TRABD2B DIP2B CNTLN EFCAB13 PFKM GJA3 MAGI1 SLC12A6 TMEM178A DTWD2 FTCDNL1 CNBP PIK3R1 ASB3 PRICKLE1 GRID1 KTN1 OXCT1 PTDSS1 GPAT3 TRUB1 ARMC2 PCDHB2 CFAP221 WSB1 FREM1 ASB15 TAB2 DGKG IL1RAPL2 SLC1A3 ZNF804A PLPP3 FCHSD2 DNM2 NDST4 WNT5B IGFBP5 MPP3 CRTC3 CSTPP1 MRRF ARHGEF3 ENOX1 COQ8A GOLGA8A LTBP1 GAB1 MECOM TMX4 HNRNPA2B1 SH3BGRL TUSC3 A2M UBE2D3 FLNB THSD7A SMARCC1 FRMD5 LRRTM3 COX6C HSPB8 SLCO5A1 KANK1 FGF1 APLP2 PPM1L DOCK4 ZIC1 MTSS1 ZNF292 ATG10 KLHL28 NETO1 EPM2A ATP13A3 IQCJ-SCHIP1 GUCY1A1 SESN1 COX6B1 GJA1 ANK2 SPPL3 ATP8A1 PTPN1 ATP5PB USP40 CYCS BLTP1 FBN2 BARD1 ARIH2 ZNF44 SRL DIAPH2 PLD1 MTHFR TYW1B AGPAT4 CRYAB ARHGAP29 ATG14 DTNB PCTP BCHE ETS1 ZFHX3 WDPCP SPINK5 PERM1 RUNX1T1 ADNP GRK4 GPNMB CRPPA USP31 GNA12 IFNGR1 PLEKHA5 DOCK6 MYL2 DECR1 BCAS3 NSD1 MYH7 ERCC8 EMILIN2 FOXO3 KCND3 TUBE1 VSTM4 HFM1 GRB14 ATP5F1C TBC1D4 SORBS1 SOX4 APCDD1 FHOD3 CHST7 KDM6A BAZ1A FHIP1A SYNE2 ESRRA TANC2 GRIP2 MYH7B COL18A1 CMIP KREMEN1 ROR1 NXN CNKSR2 SMAP1 ANKRD2 SEMA5A SPON1 MAFK SPOCK1 OTULIN LHFPL2 CCDC122 DMD ATRX HMGA2 PPP1R14C MAGED1 PPARA ARSG DNAAF3 GAB3 CLSTN2 PRDX6 MICAL2 AUH AGK ALCAM COX7C SSH2 PLCL1 ASB18 DPYD WAC MCEE NAMPT WWTR1 CTNND2 FHIT NPPA AFG1L COQ10A CUEDC1 PDCD4 FER EIF1 CTNNB1 ARHGAP10 TMEM143 UQCRH NEK1 HOGA1 KIFC3 NDRG3 ERO1B GNAS MRPL33 NDRG4 FNIP2 ANKRD9 FYB2 SAMD4A CHCHD10 GABRA4 UNC5B CSRP3 KDM4B EEF1A2 ATAD1 FBXL7 GALNT18 RALA SLC38A2 CDH8 ABAT ABCC9 CHRM3 SP100 IRX4 ARHGAP6 VCAN RALYL FLNC FGGY SOS2 ADARB2 NDUFAF2 TOB2 CTNND1 FOXP1 PHF21B WLS OGT PNPLA7 PLAAT3 KIF26B CMSS1 ELL2 KIF13A C14orf180 UPF3A MAP3K14 RBFOX1 CFLAR TBC1D5 GOLGA4 CPNE5 ARID1A FADS3 TMEM245 PPP1R12B FBXO40 SLC16A7 NMD3 DSTN UQCRC1 ETFDH CACNA1C GCNT1 ITGB3 CDH2 PLEKHA2 PTPN21 CALM2 ENTREP1 SPSB4 COLEC10 EEA1 TMEM116 RNF207 PTPN20 IBTK PPP3CC RDH5 FNBP1L CPEB4 FBXW7 CYP2J2 ADAM19 CGGBP1 ACTA1 TMTC1 FITM2 RABGEF1 ANAPC16 IGF2BP3 TENM2 JAK2 APP MLPH PPP2R3B IGSF9B GUCY1A2 PACRG GFRA1 DDX17 ATP5F1B GLDN OGDH FHL1 ADAMTS15 SYNPO2 PRR16 CMYA5 NFATC2 DNAAF9 GBF1 PPP1R13B GPC6 GATA4 ATP2C1 TIMMDC1 SLC16A1 DPY19L3 USO1 CELF2 AMOTL1 SLC16A10 ZBTB38 ABLIM2 COL4A1 TMCO4 BMPER PRKAA2 SAMD5 GPCPD1 PTPRK COLQ QKI SRSF11 DOK7 SLC30A9 PDZD2 SOX5 LHFPL6 HDAC4 SNCAIP HCN4 SORCS2 OSBPL1A DTNA MYL4 TULP4 KCNIP1 SAMD12 CELSR1 SKIL TMTC2 MAPRE2 RTN3 GPR155 NDUFA1 IGF2BP1 STAT4 FNDC3B PGR ANKRD6 SPATS2L SAXO1 SPMIP2 NCKAP1 PAIP2B UBTD1 RANBP9 ANXA3 PARD3 CNTNAP3B SYNE1 XIRP2 TTN DOK5 UTRN P2RX1 GNPTAB SPIRE1 EXOSC7 RAPH1 ZNF536 PPFIBP1 ITGB5 BDNF HOXB2 TRANK1 PEBP4 SSH1 LAMB1 ORMDL1 GALNT17 TMEM182 MDGA2 ORC2 SYN3 SEPTIN9 ANO5 KLF15 MACROD1 REEP1 FRAS1 MYH10 POT1 FLT1 MGLL DPP4 CBLB COL5A1 BMPR2 PLPP7 ACOT11 RB1 CHRM2 CXCL12 PTPRE EIF2B3 KLHL31 KAZN URGCP MEIS2 DYSF LIN7A PATJ AGPAT5 MFN1 ZFY CREB5 INPP4B MYOZ2 MBD5 BTG1 GAN SEMA3C LONRF2 ZNF277 MAPKAPK2 KIF1B MACROH2A1 DPY19L2 NPR3 DOK6 TNNI3K PPP3R1 PDE3A PDE1A NOL4L CRK CAND2 MYH6 SLC25A3 GRB10 MYL12A VPS8 CLIC4 TTC28 CUX2 DAPK3 CSMD1 HSD17B4 AKAP1 SHROOM4 FERMT1 SMYD3 STK39 NUMB KIF1C MFN2 TCAP ME3 DAB1 PLPP1 ALPK2 EEIG2 NRXN1 MAN1A1 SORT1 TMEFF2 TNNI1 RPL3L ROR2 PUM2 ALS2CL LYPLAL1 PCNX4 SLC22A15 UBR1 DIAPH1 NLGN1 MLF1 WBP4 CERS5 CHD9 BCL2 ZC3H6 USH2A DIAPH3 SLC19A2 LDLRAD3 NIPSNAP2 GPR137B CISD1 ST3GAL1 NTN4 ABCB7 HIBADH LCLAT1 FRY XRCC4 EPS15L1 NALF1 KIAA1671 P3H2 HMOX2 NR2C1 ARL17A PTCHD4 AZGP1 GJC1 PGAM2 SLC25A30 TRIM55 UNC5D NDUFS8 SLC25A36 AR NOD1 FRMD4B SMAD7 MROH1 CDS2 CHST9 HEG1 TKT CAMK1D PCDHGA8 IDH3A SPTBN1 TAFA2 CREM SQSTM1 XIRP1 TIAM1 ETFA LRP6 UQCRC2 SDHA KIAA1217 ACAT1 MTHFD1L CYC1 HS6ST3 CPSF6 COX17 REV3L NDUFS1 PTP4A3 KCNQ1 SNX1 PSME4 LRRTM4 DGKI PCBD2 ZNF676 TPST1 UTY ZBTB43 KCNK13 SLC22A5 ZNF76 DGKD EEF1A1 ASB10 ZNF521 PLXNA2 DGKH TENT5A LPL FLACC1 POPDC1 TGM2 SLC8A1 INTS6L EPN2 GGT7 ARGLU1 LRRC2 SLC7A2 HNRNPR TNNT2 BCAR3 PIK3R3 AUTS2 FAM171A1 SLC22A23 P4HA1 NEBL BTBD9 PCGF5 RAB28 DOCK9 GABRB2 YAF2 PXYLP1 DPH6 ATP5MC1 LDLRAD4 HYCC2 PLCL2 DNAH14 TNK2 GRM1 PXDNL PDGFD CBR4 CARMIL1 TNNI3 SLC30A10 HTR4 DRC2 CACNA1G HOMER1 SEMA3A SLC2A13 TOX RYK MSRA GARNL3 MDH1 AMN1 EPM2AIP1 REC114 TEC CCDC7 C5orf63 CRY2 VWA8 ABI2 PRKD3 RBM6 B3GLCT ITGB3BP CPED1 SEPTIN10 BBOX1 CAPS2 ZNF106 PHKA2 USP46 PTK7 SYNC TFDP2 MACROD2 SLC27A1 ZNF618 PKP2 SFXN4 LMBRD1 TBC1D1 MKLN1 ASAP1 EPHA3 B3GALNT1 SIK2 NRG3 ERC2 FHL2 PLIN5 MAP2K5 PPARGC1A ADHFE1 GREB1L PTBP2 INTS9 LRRC39 ARHGAP42 ARHGEF9 HLA-DMA RTN4IP1 ANXA11 DNAJC6 PHACTR1 PRDM16 VEGFA ADAM9 ZBTB20 EHHADH TXNIP STK33 CUL4A HSDL2 PTPN14 GLI2 PPTC7 BCO2 PTPRJ N4BP2L2 MANBA NPAS2 CLTCL1 TPD52L1 NEURL1 CTTNBP2 CHSY1 ZEB1 PGP MAP4K3 NDUFV1 SMYD2 CPNE3 CHD7 FSD2 STK3 VIPR2 NRAP TCF7L1 DENND5B NUBPL ACSS1 XK NEK10 FAM20A MYL7 PDE4DIP ZNF208 PSD3 BMP7 PRKCH IMMT FSTL1 HIVEP3 PYGB CCN5 LRSAM1 PARVA ARHGAP32 NAV1 MYO18B ADAMTSL1 ADARB1 ART3 AOPEP FAM135A WEE1 EPHB3 NDUFA5 IL1RAPL1 PTK2 NINJ2 SCHIP1 BASP1 EDA ABLIM3 CALN1 PDGFC COX5B GLYR1 PDZRN3 COL4A5 KLHL23 GLS SRSF7 WDR27 CAMK2D GPR173 MIA2 MAST2 RAPGEF4 RAI14 RASA1 LARP4 TIMP3 SYTL5 PIGN PLCB1 EXTL3 FYN IHO1 TACC2 DENND2C KCNQ5 MBP ABTB2 CSDC2 SGIP1 PPP2R5A SEMA4B LPAR3 ATP2A2 RAMP1 CEMIP2 DCLK2 UBAP2 MYL6 ZNF680 GPD1L MARCHF3 RASSF8 CPNE4 AGBL4 SMAD6 PRKD1 PTPRD CADM2 IL3RA JMJD1C LATS2 PLEKHG4B NME7 EHBP1 TCF12 TBL1XR1 DYNC2I1 PEAK1 ATP1A2 STRIP2 TOM1L2 DISC1 PDE3B LDHB RYR2 VDAC3 SLC60A2 SNRPN ZNF420 STXBP5 DIP2C SLC25A26 CTNNAL1 FRRS1 F5 NAB1 ANKRD26 MLIP CPVL ADAMTS12 PCDHGA5 ST3GAL3 DDX60L FAM107A GABARAPL1 RFTN1 MINDY2 PER1 NDUFAF5 PKN2 MAP3K20 LIMCH1 CRADD SLC44A5 SPTBN4 SLC25A27 ENAH GPM6B EML4 GOT1 PDE1C CACNA1D CBFA2T2 SYNM ROBO1 FGD4 RIMKLB STXBP6 UBAC2 PCLO CAMK2B PTPN3 ATP5F1D AGTPBP1 ZC4H2 CHCHD3 GSAP USP53 ECH1 SFMBT1 RGS6 ZNF423 TBX20 SOBP PIP5K1B ENOX2 PBX3 MAP4K4 ECHDC3 ADGRG6 ASB11 PHF3 SLC25A4 GLCCI1 GHR RBFOX2 GPI PTH1R SNX6 SLC4A4 MYO16 ADGRL2 NECTIN1 AKR1B1 MYLK3 PPFIA2 SEMA6D GRIK2 EYS OSBPL6 SDK1 MYOCD WNK2 CRLF3 B4GALT1 CECR2 KLHL4 VCL OSBPL10 UMAD1 KCNMB4 TPCN1 TOGARAM2 CDH11 KLHL32 CACNA2D3 VEGFC NAP1L1 EPHA6 L3MBTL4 TRIM24 PLCE1 CDIN1 MYH14 FTH1 PTPRM LMOD2 ANKAR HDGFL3 PPARG CD99 LIN28B TENM3 F3 CDK19 HHATL PCOLCE2 USP28 SHLD2 PTGDS MPPED2 MTUS2 TRPM4 RERE IRX2 UQCRB PRKN WIPI1 SYNJ2 ARHGEF6 COX5A AP3S1 GMPR SIPA1L1 NCKAP5 FAM13B RAP1A ABHD18 ANGPTL4 BICD1 ZNRF1 SLCO3A1 ASAP2 DGLUCY NNT KCNK1 TCF7L2 TRIO ST3GAL2 WASF3 ATP11A MACF1 FILIP1L RILPL1 HRH2 CDH4 PDK1 BCL2L13 LBH SCN5A ZNF684 KIRREL1 AIG1 KNOP1 C8orf88 ATP2B1 FAM153A ATP1A1 FN3K PARVB COX4I1 PALM2AKAP2 SGSM1 LARP1B RARB GRAMD1B PCNT ABHD2 MPC1 SLC38A7 RDX DHRS3 SNCA HGSNAT HOMER2 ZNF586 ZHX2 C6 YAP1 EPB41L3 QTMAN MYOM3 CDK6 CEP162 GAREM1 DMPK TRIM54 CGNL1 SORCS3 PHF14 KCNJ3 DKK3 CNNM2 TET1 CASP4 CLUH XPR1 GAPDH APOO AKAP7 CKM MMP2 ZDHHC14 MRTFB RBM39 SRSF10 RCOR3 MEF2A WDFY3 SGMS2 ADRA1A ATP11B KGD4 EOGT HEATR5A GPR137C FAM241A CLCN3 NBEA BMPR1A YIPF4 KDM5B FRK LYRM7 TXNRD1 AP1S2 MED13L IGSF1 DAPK1 CTNNA3 RBM28 GRM3 NOS1AP ZNF559 PPP2R3A SRSF5 CCBE1 MAPDA DCUN1D2 JAZF1 ZNF596 KAT6B TULP3 KALRN MID1 LIMS1 TDRP KLRD1 SVIL COL11A1 EEFSEC PKIA UBE2R2 SH3BP5 STARD9 TMEM51 PCDHGA10 MTFR1 ATF7IP2 TPGS2 NR3C2 PPARGC1B UGT2B4 ZMYND8 PPP1R1C NDUFS4 SHOC1 MAML2 KLHL24 SLC49A4 ATP5MK PTPN13 CSGALNACT1 VSIG10 C1orf21 SMTN SLC39A14 TRIQK BAZ2B FXN ACACB FBXO11 OBSCN ODF2L MLH1 XKR4 MPDZ SLC5A1 SYNDIG1 EPHA7 HSF1 GDAP1L1 EPS15 MAP3K3 DLAT NFYC CCSER1 INSR KIF21A SMARCA2 AMZ1 KCNIP4 HADHB LRRC8C TMEM178B AFDN AGPAT3 SCPEP1 SERPINB6 ACSS3 PDLIM7 WWP1 NRF1 ACTN2 SLC1A2 MAPKAPK3 GPR157 TNFRSF19 SLC41A1 TMEM144 RERG DIPK2A FGF14 NLGN4Y PPP1R13L DAAM1 GATA6 SMAD9 TNNC1 SH3GL2 INPP5B INTS10 ZNRF2 SLC25A24 GPHN SGCG CTTN RAP1GAP2 GSE1 COBL PURG CACHD1 WDR7 TNS1 ZNF41 PACSIN3 PPP2CB GFOD1 PAWR SIAE PFKFB2 SCAPER CTXND1 KLHL13 SINHCAF IRF2 TSPAN2 PIAS1 AGAP1 CEP85 TRERF1 BCOR LARGE1 GPC5 TNFRSF10B SIRT5 SDHB UNC13B LMOD3 TSHZ2 AS3MT RAB3IP NIBAN1 ADCY2 ASAH1 NRG2 TMEM38B FBXO32 GAS2 ELOVL6 ZNF780B ACTN4 CPQ PDE7A TRAK2 AHNAK IGF2BP2 ITSN1 NECTIN3 PTEN HERC3 ABCA5 ZMAT1 RABGAP1L SH3BGR FRS2 OPTN HLF ESRRG THSD4 NCOR2 RYBP EDIL3 AK1 OPLAH CTIF MAN1C1 NR6A1 TCP11L2 PPP2R2B SGCD PRKCA BRINP3 USP2 MAOA KCNH7 DOCK1 HNRNPH1 KLHL7 BMP5 CALCOCO2 TDRD3 SDK2 LRRFIP1 PLCXD3 AQP7 EGLN1 MICU3 PBX1 ASXL1 CLIC6 NID2 FBXL14 ATXN1 HOXB3 MLLT3 COX7A1 ABCC5 GALNT16 TCF4 SGCA POPDC3 AFAP1 CREBBP DYRK3 STARD4 IFT81 TJP2 PTPDC1 DNAJC11 EIF4G3 ROBO2 MAK TMEM164 CNTN5 PGAP2 MAP3K5 GLI3 SMYD1 SESN3 RAPGEF2 PRKAR2B R3HDM1 MAPT SIPA1L3 MYO9B NMNAT2 AFAP1L1 ADAM23 FPGT SETBP1 C19orf12 PCSK7 ETFB TRIM9 MTR CLGN ADAMTS6 SDC4 PCDHGA6 EXT1 ADPRHL1 TRIM63 MDN1 ACO2 FARP1 PIR SLC16A12 MYO1E ACYP2 EMC10 PGM5 KATNAL1 CKB STAU1 DST YBX3 WNT9A ADAMTS7 IRX1 EFTUD2 GRM7 RNF13 IVNS1ABP VPS13A ATP1A3 ATP5MG SPPL2A SMPX KIFAP3 CMC1 PPP1R10 RALGPS1 NEXN MBOAT2 APOB H3-3A MLYCD ATP5MJ PDE5A GK SRSF3 DNAH11 RHOBTB1 NR3C1 NUAK1 HIP1 BCL2L14 LRRFIP2 VCAM1 UBN1 DLG2 ZBTB16 SIPA1L2 IP6K3 NXPH2 GIPC2 ZNF540 TSPAN5 LCORL CTDSPL FABP3 EDNRA STRBP DUSP16 ITGA7 RADIL COX10 ARID4B PALLD TLL1 RETREG1 ACTC1 SEMA6A ACSS2 ANTXR1 DRC8 AHCTF1 MYL3 VWC2 PPP1R3A SAT1 TNRC18 UQCC1 DLGAP1 ARID1B PIK3CA CASQ2 TXLNB SH3RF2 ARMH4 NDUFAB1 ARMH3 COMT CDH13 BPTF PALMD ZFAND3 CAT PLEKHA1 SLC7A6 MAEL EGF LPCAT3 PRELID2 MZT2A SUCLG2 ARFGEF2 CACNB2 BCAM R3HDM2 XPO4

Column: 44161_2025_669_MOESM3_ESM.xlsx-Supplementary_Table_2-Unnamed_1
Genes (617): LRMDA HMGA2 SDK1 RBM24 GPX4 ENTREP1 ATRNL1 SLC9C1 MGP RPS2 ATP5MC3 RBM20 GABRB2 ABCA10 BACH1 CALN1 CADPS2 SETBP1 NPPB COL4A2 EPHA3 MICU3 CLIC4 TPI1 TIMP1 ACTA1 PLCXD3 GAS7 PPFIBP1 STXBP6 PPIC RIN2 PAMR1 HS3ST3A1 ICA1 RPS13 VSNL1 RPS19 GABRB1 NFIA ZNF385B CSMD2 PRDX2 TLL1 NRXN3 RPLP1 FGF1 TNNC1 FRAS1 OPCML MAML3 MYRIP ARL6IP5 DENND5B DCC VEGFC GAS2 HECW2 DGKG TENM2 DOK6 UNC5D TGFBR2 MRAP2 PCDH15 COL15A1 RPS20 FOXP1 HS6ST2 HSPB7 MYH10 ME1 DIAPH3 NLGN1 CRACD PACRG LRIG1 GJA1 ATP5MC1 GPRIN3 RBFOX1 PGM5 ARRB1 ADAM12 EEF1B2 FRMPD2 MTUS2 NWD2 COL4A1 PIK3R3 LINC02798 CKM UQCR11 NAALADL2 MAGI2 EIF1B UQCR10 NOVA1 STAT4 PTGDS RELN CTHRC1 B4GALNT3 SNTB1 NME2 TOX PRR16 ARL15 CHCHD10 PCDH7 TRIQK OPHN1 ZNF596 CNTN5 ACTC1 CACNA1D POSTN DOCK9 CDH8 RPL8 COL12A1 CACNA1G ANKRD1 PKN2 COXFA4 IL1RAPL2 PBX1 TACC2 TRPC3 GRK5 FLT1 COX5A ADCY9 NPPA CBLB RBMS3 PLXNA2 RPS12 LSAMP CD63 SLIT2 EPS8 SVEP1 PSD3 KHDRBS2 PDLIM3 PLEKHA7 CCN2 ADAMTSL3 MITF UQCRB CRYAB ATP5F1D NRG3 RYR3 SLC44A5 SLC22A3 IL1RAPL1 DCP1B SNCA SEMA3A HAS2 ITSN2 IGFBP3 SMAD6 XRCC4 CDH2 MAMLD1 SULT1E1 MYOCD TFPI2 PDZRN4 TRPM3 DLG2 PTGIS SOX6 BNIP3 MGST3 COL18A1 CELF2 ERBB4 PLCE1 CORIN TBX5 NTRK3 COL6A3 CCDC85A SYT2 CKB NDUFC2 WSB1 ITPR1 SPHKAP KCTD8 SYT4 C7 CDH12 GALNT13 INPP4B VAV3 PLXNA4 DGKB LRRC17 MGAT5 MLLT3 NETO1 ANKS1A MDH1 SOX5 C1QTNF7 EGFR SLC25A4 MICAL2 THSD7B SORBS1 GPAT3 EDIL3 UNC5C ADGRB3 EPAS1 CNTNAP2 PLCG2 GPR158 FILIP1 SMOC2 PDZD2 STK39 DAB1 GLI3 PPARGC1A FBXL13 SLIT3 UQCRH ZNF521 ROBO2 TSPAN18 PPM1L SLC12A2 P2RY14 IDH1 NDUFB2 IGF1 UBASH3B HS2ST1 COX7C FABP3 PAPPA PTPRD NR1H4 TMEM108 CACNA2D1 CSMD1 CSRP2 NAV1 ASTN2 ABCA1 GUCY1A1 MRPL41 RIMS1 RUNX1 PDE3A RALYL SLC16A10 PKM MDK NTM FN1 KIF13A ATP1A1 MYH11 THSD7A KCND2 ATP5F1B MMP16 MYL4 CNTN4 SLC1A3 EPHA4 PLCL1 MEF2A TTN TGFBR3 RSPO3 SREBF2 CSRP3 CACNA1C STRADB SLC16A12 SEMA5A MGAT4C FOXO1 COX6C CCDC3 TMTC2 LUZP2 PLN PPP1R12B SYNPO2 CCBE1 MDGA2 ELL2 LARGE1 ST6GALNAC3 SPATS2L FGF7 RABGAP1L KCNIP1 DCBLD2 COL14A1 NDUFA13 GRM5 MYOM2 RPL27 DENND1B ALCAM EXOC6B NFIB SGCD EMILIN2 GPC5 ADAMTS7 GRIA4 CAMK2G UACA CNNM2 IGFBP2 ENAH NAV2 NLGN4X HHIP MAN1A1 DYNC2H1 PXDNL LDB2 PBX3 CCDC68 TNFRSF12A KCNMB2 HS6ST3 TENM4 ST6GALNAC5 FREM1 VCAN GAPDH FRMD4B NRXN1 ESRRG ATP2B4 ENOX1 FBN2 CACNA2D3 BHLHE40 LZTS1 AUTS2 ROBO1 HIP1 GPC6 AREG ID3 COX6A1 CAPN3 GMDS LDHB NTNG1 FTH1 AFDN GALNT18 COX5B FRS2 EXT1 GUCY1A2 BRINP3 RGS6 DENND2B FAT4 ADGRG6 NALF1 MTSS1 RAD51B CCDC102B HGF PDE7B AFF3 GPM6A TNNI3 GFRA1 VIM ATP5MK TBC1D4 CREB5 HAPLN1 PLCB1 THSD4 FTL HIVEP1 CSGALNACT1 SMYD3 EMC10 PDE4D NCKAP5 RASSF8 FBXO32 B2M GSE1 PPFIA2 TXNIP BCO2 IGF1R COL25A1 CYYR1 CACNB2 CNTN6 GRAMD1B LRP1B TNC EYS OGDH KCNQ5 KCNH7 EMCN CGNL1 BCL2 CARMIL1 TENM1 MED12L NEO1 ADARB2 TSHZ2 DKK2 MACROD2 PLEKHG1 SLC24A3 ST6GAL2 ADAM23 MYL2 ATL2 PTPRE PCDH9 LTBP1 ACSM3 GRID1 EDNRA NKAIN2 HDAC9 RORA LRRC39 PTN MEIS2 HECW1 COL4A6 CREM LAPTM4B SLCO3A1 FBXL7 LDHA XPO4 PTPRK RIMS2 TMTC1 PLXDC2 ANGPT1 PRKN CYP2J2 AKAP6 TGFBR1 DACH2 EDN1 HIVEP3 DOCK10 DNAH11 LRRTM4 ATP5PO SERPINB9 PDE7A PDE1A DISC1 CADM2 LRRTM3 NPC2 ATP2B1 KCNIP4 SSR3 COX6B1 COX8A LGR4 TANC2 TMEM163 SH3D19 PPM1E KIF21A LEF1 APOE MYL7 FAT3 AFAP1 MYH7B RUNX1T1 DEPTOR DPY19L2 PCDH11X DCLK2 SPOCK1 DLK1 GRM7 LIMCH1 FRMD5 RGS13 NOD1 TIAM1 RPL3 ATP5PD PRKCA RAB3C SPRY1 DGKI TCAF1 CD81 CYCS IGFBP5 CEMIP MYO18B ADGRL3 SGIP1 LRRC4C DPP6 ADAMTSL1 TAFA2 DPP10 ANO4 RASGEF1B TRH FRMD4A COL19A1 ADGRL2 TENM3 BEST3 TENT5A SNTG1 DDAH1 EPHA6 CDH11 NIBAN1 SSBP2 ADAMTS6 ATXN1 ATP5PF FHIT PIEZO2 HOPX RARB GRIP1 ARMC9 FNIP2 SMAD9 SLC38A1 COX7B CADM1 GALNTL6 CDH13 ALDH1A2 ITGA9 NRP1 KIAA1217 COL23A1 LDLRAD3 SVIL XKR4 CTNNA3 SORCS3 MIF DPYD TECRL CCDC80 BACH2 RNF19A APBA1 CPNE5 CMKLR1 KAZN COX7A2 MEF2C ARHGAP18 SHROOM4 SEMA6D ELMO1 PRKD1 PDE3B SYN3 COX4I1 SELENOP PLPP1 NKAIN3 FRY NEGR1 PCDH11Y TSPAN32 SV2C SULF1 DACH1 MYL3 SLC8A1 ZNF804A RORB TIMP3 STOX2 MAPK4 SERPINE1 CLSTN2 EIF3K CLMP PTPRZ1 PRKG1 CSMD3 TPT1 INSR RERG ANK2

Column: 44161_2025_669_MOESM9_ESM.xlsx-Fig_6d-Z_Score_of_abundance_in_proteomics
Genes (29): SQLE CCN1 ANK2 CUTA MYDGF HSPB6 MYL7 JMJD7 SOD3 MYH6 HDHD2 FBN2 DSP RCN3 HSPB3 PDIA5 SPHKAP NKX2-5 MFGE8 S100A6 SERPINE2 FXYD6 TNC SDHC PGAM2 CPNE5 SLC27A6 SLC25A46 CCDC80
